Gene lists read by software from the paper's tables and supplementary files (Rummagene). Names were converted to human gene symbols, whatever the organism studied; row order is not kept.

Genes (6): AQP1, COA1, COA3, COA4, COA5, COA6
Column: 40824_2023_347_MOESM1_ESM.docx-3-Abbreviated_name
Caption: NSCs embedded in hydrogels. The medium for NSCs in the cell differentiation evaluation was G4**1**  Additional file 1: Table S1. The primer sequences used for RT-PCR analyses of mouse NSCs. Table S2. The primer sequences used for RT-PCR analyses of J774A.1 macrophages. Table S3. The zeta potential and hydrodynamic diameter values of CMC and OTA@Au. Table S4. Chemical compositions, abbreviated names, and gelation time (time required for sol-to-gel transition) of the COA hydrogels prepared with different formulae. Table S5. Quantitative data from SEM images of the hydrogels (cross-sectional view). **p < 0.01 between the indicated groups. Table S6. The proliferation rates (%) of NSCs encapsulated in the CMC-based conductive hydrogel crosslinked with dialdehyde polyurethane containing nanogold as the positive control. Fig. S1. The TEM image for carboxymethyl chitosan (CMC). CMC was observed after negative staining of the CMC solution using phosphotungstic acid. Fig. S2. Macroscopic images of the hydrogels. Fig. S3. The SEM image for the cross-section of the CO hydrogel. Fig. S4. The rheological data by strain sweep experiments of (A) CO hydrogel and (B) COA2 hydrogel in the range of 0.1 to 800% dynamic strain amplitudes at 1 Hz frequency. Orange arrows showed the gel-to-sol points and the corresponding strain values. Fig. S5. SAXS profiles for each single raw materials, including CMC and OTA@Au. Fig. S6. Photos for the animal experiments, including (A) 6-OHDA neurotoxin lesion, (B) the spontaneous circling speed test (red arrow: circling direction), (C) the cylinder asymmetry test (red arrow: forelimb contact), and (D) the electrophysiological experiments of the PD rats. Fig. S7. Comparison of the efficacy based on behavioral (A) circling speed evaluation and (B) cylinder asymmetry evaluation after treatment for 14 days between the present hydrogels and the optimized hydrogel in previous literature (CDAH2 hydrogel) [24]. **p < 0.01, ***p < 0.001, and ****p < 0.0001 between the indicated groups. Fig. S8. In vivo immunohistochemical analyses of Iba-1 positive microglia (brown) for the explanted tissue after implantation in the brain for 14 days. Cell nuclei were stained in blue color

Paper: PMC9909866
